Gene lists read by software from the paper's tables and supplementary files (Rummagene). Names were converted to human gene symbols, whatever the organism studied; row order is not kept.

Genes (7): BAX, BCL2, CASP8, CDKN1A, NFKB1, TNF, TP53
Column: cin-02-361.nxml--Gene_Name
Caption: times and ranked the new pairs according to the average log-likelihoods over 100 times. **Table 4**  20 Cancer-gene pairs with highest log-likelihoods that are not in our training datasetTP53BCL2CDKN1ABAXNFKB1TNFCASP8

Paper: PMC2675505
